Paper: PMC13748619 (part 4 of 4)
Source: Rummagene, which extracts columns of genes from supplementary tables. Genes are given as human symbols even where the study used another organism, and not in the table's order.

Column: 41467_2026_78418_MOESM3_ESM.xlsx-AD-5_pS65-Ub_Protein-Gene_Symbol
Genes (889): ABAT, ABCF1, ABHD10, ABLIM1, ABLIM3, ACAA2, ACACA, ACAT1, ACIN1, ACLY, ACO2, ACOT13, ACOT7, ACOT9, ACP1, ACSL4, ACTB, ACTBL2, ACTC1, ACTG1, ACTG2, ACTN1, ACTR1A, ACTR1B, ACTR2, ACTR3, ACYP2, ADAP1, ADD1, ADD2, ADD3, ADH5, AFDN, AHCY, AHCYL1, AHNAK, AHSA1, AK1, AKR1B1, AKR1C3, ALB, ALDH1A1, ALDH2, ALDH4A1, ALDH5A1, ALDH6A1, ALDH9A1, ALDOA, ALDOC, ALYREF, ANK2, ANK3, ANKS1B, ANLN, ANXA2, AP1B1, AP1M1, AP2A1, AP2A2, AP2B1, AP2M1, AP2S1, AP3D1, APCS, APOE, APP, AQP4, ARF3, ARF4, ARF6, ARG1, ARGLU1, ARHGDIA, ARHGEF15, ARHGEF2, ARHGEF6, ARL6IP4, ARL6IP5, ARL8B, ARPC1A, ARPC2, ARPC3, ARPC4, ASH1L, ATIC, ATL1, ATP1A1, ATP1A2, ATP1A3, ATP1B1, ATP1B2, ATP2A2, ATP2B1, ATP2B2, ATP2B4, ATP5F1A, ATP5F1B, ATP5F1C, ATP5MF, ATP5MG, ATP5MK, ATP5PO, ATP6V0A1, ATP6V0C, ATP6V1A, ATP6V1B2, ATP6V1G2, ATP8A1, AURKAIP1, B2M, BASP1, BCAN, BCAP31, BCLAF1, BICD2, BLMH, BLVRA, BRD2, BSN, BTBD7, BUD13, C1orf167, C2CD4C, C3, C4A, CA1, CA2, CA4, CACNA1A, CACYBP, CADM2, CADM3, CADM4, CADPS, CAMK2A, CAMK2B, CAMK2D, CAMK2G, CANX, CAP1, CAP2, CAPN1, CAPN3, CAPZA2, CAPZB, CASP14, CBR1, CCDC152, CCDC177, CCNL1, CCT6A, CD47, CD81, CD9, CDC42, CDK18, CDSN, CFL1, CFL2, CGNL1, CHD4, CHERP, CHTF18, CHTOP, CISD1, CKB, CKMT1A, CLDN11, CLTC, CLU, CMAS, CMPK1, CNP, CNRIP1, CNTN1, CNTNAP1, CORO1A, CORO2B, COX4I1, COX5B, COX6C, COX7A2, COXFA4, CP, CPA4, CPNE3, CRIP2, CRMP1, CRYAB, CRYL1, CRYM, CRYZ, CS, CSNK1A1, CSNK1E, CSNK2A1, CSRP1, CTNNA1, CTNNB1, CTSD, CYB5R3, CYCS, CYFIP2, DCD, DCLK1, DCLK2, DCTN4, DCTN5, DDAH1, DDX1, DDX17, DDX23, DDX3X, DDX46, DDX5, DECR1, DEFA1, DEK, DGLUCY, DHFR, DHX9, DIRAS2, DLAT, DLD, DLG4, DLST, DNAJA1, DNAJA2, DNAJA3, DNAJB2, DNAJB6, DNAJC11, DNM1, DNM3, DPP10, DPP6, DPYSL2, DPYSL4, DPYSL5, DSC1, DSC3, DSG1, DSP, DST, DSTN, DYNC1H1, DYNC1I1, DYNLRB1, ECHS1, EEF1A1, EEF1A2, EEF1G, EEF2, EIF1AY, EIF4A2, ENO1, ENO2, EPB41L1, EPB41L2, EPB41L3, EPDR1, ERC2, ERH, ESD, ESYT1, ETFA, EVI5L, EVPL, EWSR1, EZR, FAHD1, FAM133B, FARP1, FARSA, FASN, FAU, FBL, FBLL1, FBXO2, FGG, FLG, FLG2, FLNC, FLOT1, FN3K, FOCAD, FPR3, FSCN1, FTH1, FTL, FTSJ3, FXR2, GABARAPL2, GABRA1, GABRB2, GABRG2, GANAB, GAP43, GAPDH, GAR1, GARS1, GDA, GDAP1, GDI1, GDI2, GFAP, GIMAP8, GJA1, GLO1, GLS, GLUD1, GLUL, GNAI1, GNAI2, GNAO1, GNAQ, GNAZ, GNB1, GNB2, GNB4, GNL1, GOT1, GOT2, GPHN, GPI, GPM6A, GPM6B, GSN, GSTM3, GSTP1, GTF2IRD2B, H1-0, H1-10, H1-2, H1-4, H1-5, H2AC18, H2AX, H2BC11, H2BC12, H3-3A, H3-7, H4C1, HACD3, HADH, HADHA, HADHB, HAGH, HAL, HAPLN1, HAPLN2, HBA1, HBB, HDGFL2, HEPACAM, HINT1, HK1, HLCS, HNRNPA0, HNRNPA1, HNRNPA2B1, HNRNPA3, HNRNPC, HNRNPD, HNRNPDL, HNRNPH1, HNRNPH2, HNRNPH3, HNRNPK, HNRNPL, HNRNPR, HNRNPU, HNRNPUL2, HP, HP1BP3, HPRT1, HSD17B10, HSD17B4, HSP90AA1, HSP90AB1, HSPA12A, HSPA1B, HSPA4, HSPA8, HSPB1, HSPD1, HSPH1, HTATSF1, HTRA1, IARS2, IDH2, IDH3G, IGLL5, IGSF8, ILF3, IMMT, IMPA1, INA, IQSEC1, IQSEC2, JCAD, JUP, KBTBD11, KCNAB2, KCTD12, KCTD16, KCTD8, KHDRBS1, KPLCE, KPRP, KRAS, KRT1, KRT10, KRT14, KRT16, KRT17, KRT2, KRT5, KRT6A, KRT73, KRT75, KRT77, KRT78, KRT80, KRT9, LASP1, LDHA, LDHB, LGALS1, LMNA, LONP1, LORICRIN, LRPPRC, LUC7L, LUC7L2, LUC7L3, MACROH2A1, MACROH2A2, MAL2, MAOB, MAP1A, MAP1B, MAP1LC3B2, MAP2, MAP2K1, MAP7D1, MAPRE2, MAPT, MATR3, MBLAC2, MBP, MCCC1, MDH1, MDH2, MDK, ME1, MECP2, MGST3, MIF, MLF2, MOBP, MOG, MRPS5, MT-ATP6, MT-CO1, MT-CO2, MT-ND2, MT-ND5, MTCH1, MYADM, MYH9, MYO5A, NADK2, NCAM1, NCAN, NDUFA10, NDUFA12, NDUFA13, NDUFA9, NDUFB10, NDUFS1, NDUFS2, NDUFS4, NDUFS7, NDUFV1, NEFH, NEFL, NEFM, NFASC, NIPBL, NIPSNAP1, NIPSNAP3A, NNT, NOLC1, NONO, NOP58, NPEPPS, NPM1, NPTN, NRCAM, NRXN1, NSF, NUBPL, NUCLEOLIN, NUMA1, NUTF2, OCLN, OGDH, OGDHL, OLA1, OPCML, OTUB1, OXCT1, PA2G4, PABPC1, PACS1, PADI2, PAFAH1B1, PAK5, PAM, PARK7, PARP1, PC, PCBP1, PCBP2, PCCA, PCCB, PCLO, PCMT1, PCYT2, PDE1A, PDHA1, PDHB, PDXK, PDXP, PEBP1, PFKM, PFKP, PFN1, PFN2, PGAM1, PGK1, PHACTR1, PHB1, PHB2, PIK3R1, PIP, PITHD1, PKM, PKP4, PLCB1, PLCB2, PLD3, PLEC, PLLP, PLP1, PNMA8B, PNN, POF1B, POLR2A, PPA1, PPARD, PPIA, PPIB, PPIG, PPP1CB, PPP1R7, PPP2CB, PPP2R2A, PPP3CA, PRDX1, PRDX2, PRDX3, PRDX5, PRDX6, PRKACB, PRKCA, PRKCB, PRKCG, PRNP, PRP4K, PRPF38A, PRPF38B, PRPF40A, PRPS1, PRXL2A, PSAP, PSAPL1, PSAT1, PSD3, PSIP1, PSMA2, PSMB3, PSMB4, PTBP1, PTGES3, PTGR1, PTN, PUF60, PURA, PYGB, PYGM, QDPR, RAB10, RAB11FIP5, RAB14, RAB1A, RAB1B, RAB27B, RAB2A, RAB35, RAB3A, RAB3C, RAB5A, RAB5B, RAB5C, RAB6A, RAB6B, RAB6D, RAB7A, RAB8A, RABL6, RAC1, RACK1, RALA, RALB, RALY, RAN, RAP1A, RAP1B, RAP1GAP, RAP2A, RAP2B, RBM12B, RBM14, RBM25, RBM39, RBMX, RBMXL1, RHOA, RIMS1, RNPS1, RPF2, RPL10A, RPL11, RPL12, RPL13, RPL13A, RPL14, RPL15, RPL17, RPL18, RPL18A, RPL19, RPL21, RPL23, RPL23A, RPL24, RPL26, RPL27, RPL27A, RPL28, RPL29, RPL3, RPL31, RPL32, RPL34, RPL35, RPL35A, RPL36, RPL36AL, RPL37, RPL38, RPL39, RPL4, RPL5, RPL6, RPL7, RPL7A, RPL8, RPL9, RPN1, RPS11, RPS14, RPS15, RPS16, RPS2, RPS20, RPS24, RPS25, RPS26, RPS3, RPS3A, RPS4X, RPS6, RPS7, RPS8, RPS9, RRBP1, RRS1, RSRC2, RTCB, RTN3, S100A1, S100A14, S100A16, S100A7, S100A8, S100A9, SACM1L, SAFB, SAFB2, SAMM50, SAP18, SCAF1, SCAMP5, SCRN1, SDHA, SDR39U1, SELENBP1, SEPTIN11, SEPTIN2, SEPTIN3, SEPTIN4, SEPTIN5, SEPTIN6, SEPTIN7, SEPTIN8, SEPTIN9, SERPINB12, SFPQ, SHANK3, SIRPA, SIRT2, SLC12A5, SLC17A7, SLC1A2, SLC1A3, SLC1A4, SLC25A11, SLC25A12, SLC25A22, SLC25A3, SLC25A4, SLC25A5, SLC25A6, SLC2A1, SLC2A14, SLC4A10, SLC4A4, SLC6A1, SLC8A1, SLC8A2, SLTM, SMG6, SNAP25, SNRNP70, SNRPB, SNRPD1, SNRPD3, SNX3, SOD1, SOD2, SON, SORBS1, SORBS2, SPRR2E, SPTAN1, SPTBN1, SREK1, SRRM1, SRRM2, SRSF1, SRSF10, SRSF11, SRSF12, SRSF2, SRSF3, SRSF4, SRSF5, SRSF6, SRSF7, SRSF8, SRSF9, SSBP1, STX1B, STXBP1, SUB1, SUCLA2, SUCLG1, SV2A, SV2B, SYN1, SYN2, SYN3, SYNCRIP, SYNGAP1, SYNGR1, SYNGR3, SYNJ1, SYNPO, SYP, SYT1, TADA2B, TAF15, TALDO1, TAOK1, TBC1D10B, TCOF1, TCP1, TGM1, TGM2, TGM3, THRAP3, THY1, TINAGL1, TJP1, TJP2, TKT, TNIK, TNR, TOLLIP, TOM1, TOM1L2, TOP1, TOP2A, TPI1, TPP1, TPPP, TPRG1L, TRA2A, TRA2B, TRAPPC2L, TUBA1A, TUBA4A, TUBA8, TUBAL3, TUBB, TUBB2A, TUBB3, TUBB4A, TUBB4B, TUBB6, TUFM, TUSC2, TWF2, TXN, U2AF1, U2AF2, U2SURP, UBB, UBE2Q2, UBE2V1, UCHL1, UGP2, UQCR10, UQCRC1, UQCRC2, UQCRFS1, URB2, USP19, VAPA, VCAN, VDAC1, VDAC2, VDAC3, VIM, VPS26A, VPS26B, VSNL1, WARS1, WASHC4, WDR1, WDR37, WDR91, WNK1, XPNPEP3, XRCC6, YES1, YTHDC1, YWHAB, YWHAE, YWHAG, YWHAH, YWHAZ, ZC3H13, ZC3H4, ZNF138, ZRANB2

Column: 41467_2026_78418_MOESM3_ESM.xlsx-AD-5_pS65-Ub_Peptide-Gene_Symbol
Genes (1228): AARS1, ABAT, ABCB1, ABCF1, ABHD10, ABLIM1, ABLIM3, ACAA2, ACACA, ACAT1, ACIN1, ACLY, ACO2, ACOT13, ACOT2, ACOT7, ACOT9, ACP1, ACSL4, ACTB, ACTBL2, ACTC1, ACTG1, ACTG2, ACTN1, ACTN4, ACTR1A, ACTR1B, ACTR2, ACTR3, ACYP2, ADAM22, ADAP1, ADD1, ADD2, ADD3, ADH5, AFDN, AGAP3, AGK, AGRN, AHCY, AHCYL1, AHNAK, AHSA1, AJM1, AK1, AK4, AKR1B1, AKR1C3, ALB, ALDH1A1, ALDH1L1, ALDH2, ALDH4A1, ALDH5A1, ALDH6A1, ALDH7A1, ALDH9A1, ALDOA, ALDOC, ALOX12B, ALYREF, ANK2, ANK3, ANKS1B, ANLN, ANXA2, ANXA6, AP1B1, AP1M1, AP2A1, AP2A2, AP2B1, AP2M1, AP2S1, AP3B2, AP3D1, APCS, APMAP, APOA1, APOD, APOE, APOH, APP, AQP4, ARF3, ARF4, ARF5, ARF6, ARG1, ARGLU1, ARHGAP32, ARHGDIA, ARHGDIB, ARHGEF15, ARHGEF2, ARHGEF6, ARL6IP4, ARL6IP5, ARL8A, ARL8B, ARPC1A, ARPC2, ARPC3, ARPC4, ARRB1, ASH1L, ASRGL1, ASS1, ATIC, ATL1, ATP1A1, ATP1A2, ATP1A3, ATP1B1, ATP1B2, ATP2A2, ATP2B1, ATP2B2, ATP2B3, ATP2B4, ATP5F1A, ATP5F1B, ATP5F1C, ATP5F1E, ATP5IF1, ATP5MC3, ATP5ME, ATP5MF, ATP5MG, ATP5MJ, ATP5MK, ATP5PO, ATP6AP1, ATP6V0A1, ATP6V0C, ATP6V0D1, ATP6V1A, ATP6V1B2, ATP6V1C1, ATP6V1G2, ATP8A1, ATXN7L1, AUH, AURKAIP1, AZGP1, B2M, BASP1, BCAN, BCAP31, BCLAF1, BDH2, BICD2, BLMH, BLVRA, BLVRB, BRD2, BSG, BSN, BTBD7, BUD13, C1orf167, C2CD4C, C2CD5, C3, C4A, CA1, CA2, CA4, CACNA1A, CACNB2, CACYBP, CADM2, CADM3, CADM4, CADPS, CALML5, CALR, CAMK2A, CAMK2B, CAMK2D, CAMK2G, CAMKV, CAMSAP3, CANX, CAP1, CAP2, CAPN1, CAPN3, CAPZA1, CAPZA2, CAPZB, CASP14, CAT, CBR1, CCDC152, CCDC175, CCDC177, CCDC66, CCNL1, CCT3, CCT5, CCT6A, CCT8, CD47, CD59, CD81, CD9, CDC42, CDK18, CDS2, CDSN, CENPV, CFL1, CFL2, CGNL1, CHD4, CHDH, CHERP, CHTF18, CHTOP, CISD1, CKB, CKMT1A, CLDN11, CLTC, CLU, CMAS, CMPK1, CNDP2, CNP, CNRIP1, CNTN1, CNTN2, CNTNAP1, CNTNAP2, COL4A1, COL4A2, COL4A3, CORO1A, CORO1C, CORO2B, COTL1, COX4I1, COX5B, COX6C, COX7A2, COX7B, COXFA4, CP, CPA4, CPNE3, CPNE6, CPSF6, CPSF7, CRACDL, CRAT, CRIP2, CRMP1, CRTAC1, CRYAB, CRYL1, CRYM, CRYZ, CS, CSNK1A1, CSNK1E, CSNK2A1, CSRP1, CSTB, CTBP1, CTNNA1, CTNNB1, CTSB, CTSD, CTSV, CTTNBP2, CUL3, CYB5R1, CYB5R3, CYBRD1, CYCS, CYFIP2, DARS1, DCD, DCLK1, DCLK2, DCTN1, DCTN4, DCTN5, DCXR, DDAH1, DDX1, DDX17, DDX23, DDX39B, DDX3X, DDX46, DDX5, DECR1, DEFA1, DEK, DGLUCY, DHFR, DHX9, DIRAS1, DIRAS2, DKC1, DLAT, DLD, DLG4, DLGAP1, DLST, DMXL2, DNAAF1, DNAJA1, DNAJA2, DNAJA3, DNAJB2, DNAJB6, DNAJC11, DNAJC6, DNM1, DNM3, DPP10, DPP6, DPYSL2, DPYSL3, DPYSL4, DPYSL5, DSC1, DSC3, DSG1, DSP, DST, DSTN, DYM, DYNC1H1, DYNC1I1, DYNC1I2, DYNLL1, DYNLRB1, EBNA1BP2, ECHS1, ECM1, EEF1A1, EEF1A2, EEF1G, EEF2, EIF1AY, EIF2AK2, EIF3I, EIF4A2, EIF5B, EIPR1, ELOC, ENDOD1, ENO1, ENO2, EPB41L1, EPB41L2, EPB41L3, EPDR1, EPHX1, ERC2, ERCC6, ERH, ESD, ESYT1, ETFA, EVI5L, EVPL, EWSR1, EZR, F13A1, FABP5, FAHD1, FAM114A2, FAM133B, FAM135A, FARP1, FARSA, FARSB, FASN, FAU, FBL, FBLL1, FBXO2, FECH, FGA, FGB, FGG, FH, FHL1, FLG, FLG2, FLNC, FLOT1, FLOT2, FMR1, FN3K, FN3KRP, FOCAD, FPR3, FSCN1, FTH1, FTL, FTSJ3, FUS, FXR2, GABARAPL2, GABRA1, GABRB2, GABRG2, GANAB, GAP43, GAPDH, GAR1, GARS1, GC, GDA, GDAP1, GDI1, GDI2, GFAP, GGCT, GIMAP8, GJA1, GLIPR2, GLO1, GLS, GLUD1, GLUL, GNAI1, GNAI2, GNAO1, GNAQ, GNAZ, GNB1, GNB2, GNB4, GNB5, GNG12, GNL1, GOT1, GOT2, GPC1, GPHN, GPI, GPM6A, GPM6B, GPNMB, GPRC5B, GPX4, GRHPR, GRIA3, GSN, GSR, GSS, GSTM3, GSTP1, GTF2F1, GTF2IRD2B, H1-0, H1-10, H1-2, H1-4, H1-5, H2AC18, H2AX, H2AZ1, H2BC11, H2BC12, H3-3A, H3-7, H4C1, HACD3, HADH, HADHA, HADHB, HAGH, HAL, HAPLN1, HAPLN2, HAPLN4, HBA1, HBB, HDGFL2, HEPACAM, HINT1, HINT2, HK1, HLCS, HMGN4, HNRNPA0, HNRNPA1, HNRNPA2B1, HNRNPA3, HNRNPAB, HNRNPC, HNRNPD, HNRNPDL, HNRNPH1, HNRNPH2, HNRNPH3, HNRNPK, HNRNPL, HNRNPLL, HNRNPM, HNRNPR, HNRNPU, HNRNPUL1, HNRNPUL2, HOXA7, HP, HP1BP3, HPRT1, HRAS, HRNR, HSD17B10, HSD17B4, HSDL2, HSP90AA1, HSP90AB1, HSP90B1, HSPA12A, HSPA1B, HSPA4, HSPA8, HSPA9, HSPB1, HSPD1, HSPH1, HTATSF1, HTRA1, HYOU1, IARS2, IDH2, IDH3A, IDH3B, IDH3G, IGLL5, IGSF21, IGSF8, ILF3, IMMT, IMPA1, INA, IQSEC1, IQSEC2, JCAD, JPH1, JUP, KBTBD11, KCNAB2, KCTD12, KCTD16, KCTD8, KHDRBS1, KHSRP, KIF20B, KIF5C, KLK7, KNG1, KPLCE, KPRP, KRAS, KRT1, KRT10, KRT14, KRT16, KRT17, KRT2, KRT23, KRT5, KRT6A, KRT6B, KRT73, KRT75, KRT77, KRT78, KRT80, KRT9, LAMP1, LAMP2, LAMTOR3, LASP1, LDHA, LDHB, LGALS1, LGALSL, LGI1, LGI3, LMNA, LMNB2, LONP1, LORICRIN, LRP1, LRPPRC, LSM14A, LUC7L, LUC7L2, LUC7L3, MACROH2A1, MACROH2A2, MAL2, MAOB, MAP1A, MAP1B, MAP1LC3A, MAP1LC3B2, MAP2, MAP2K1, MAP4, MAP6, MAP7D1, MAPRE2, MAPRE3, MAPT, MARCKS, MARK2, MAT2A, MATR3, MBLAC2, MBP, MCCC1, MDH1, MDH2, MDK, ME1, MECP2, MGST3, MICAL3, MIF, MLC1, MLF2, MOBP, MOG, MPP2, MRAS, MRPS5, MSN, MT-ATP6, MT-CO1, MT-CO2, MT-ND2, MT-ND5, MTCH1, MTCH2, MYADM, MYDGF, MYH10, MYH9, MYL12B, MYO5A, N4BP2L1, NADK2, NARS1, NCAM1, NCAM2, NCAN, NCCRP1, NCEH1, NCOA5, NDUFA10, NDUFA11, NDUFA12, NDUFA13, NDUFA3, NDUFA9, NDUFAF3, NDUFB10, NDUFB11, NDUFB3, NDUFB8, NDUFS1, NDUFS2, NDUFS4, NDUFS6, NDUFS7, NDUFV1, NECAP1, NEFH, NEFL, NEFM, NEGR1, NFASC, NFS1, NIPBL, NIPSNAP1, NIPSNAP3A, NKTR, NME1, NNT, NOLC1, NONO, NOP58, NPEPPS, NPM1, NPTN, NPTX1, NRCAM, NRGN, NRTN, NRXN1, NSF, NTM, NUBPL, NUCLEOLIN, NUMA1, NUTF2, OCLN, OGDH, OGDHL, OLA1, OPCML, OTUB1, OXCT1, OXR1, PA2G4, PABPC1, PABPC4, PACS1, PADI2, PAFAH1B1, PAK5, PAM, PARK7, PARP1, PC, PCBP1, PCBP2, PCCA, PCCB, PCLO, PCMT1, PCYT2, PDE1A, PDHA1, PDHB, PDHX, PDXK, PDXP, PEBP1, PFKL, PFKM, PFKP, PFN1, PFN2, PGAM1, PGK1, PGM1, PGM2, PHACTR1, PHB1, PHB2, PHPT1, PHYHIPL, PIK3R1, PIN1, PIP, PIP4K2B, PIP5K1C, PITHD1, PKM, PKP1, PKP4, PLCB1, PLCB2, PLD3, PLEC, PLEKHA1, PLEKHA7, PLLP, PLP1, PLPP3, PNMA8B, PNN, POF1B, POLD3, POLR2A, POLR3E, PPA1, PPARD, PPHLN1, PPIA, PPIB, PPIG, PPME1, PPP1CB, PPP1R7, PPP2CB, PPP2R2A, PPP3CA, PRDX1, PRDX2, PRDX3, PRDX5, PRDX6, PRKACA, PRKACB, PRKAR2B, PRKCA, PRKCB, PRKCG, PRMT1, PRMT5, PRNP, PRP4K, PRPF38A, PRPF38B, PRPF40A, PRPF40B, PRPS1, PRRT2, PRSS3, PRXL2A, PSAP, PSAPL1, PSAT1, PSD3, PSIP1, PSMA2, PSMA3, PSMA4, PSMA6, PSMA8, PSMB1, PSMB3, PSMB4, PSMB5, PSMC1, PSPC1, PTBP1, PTCHD3, PTGES3, PTGR1, PTGR3, PTN, PTPN11, PTPN21, PUF60, PURA, PYGB, PYGM, QDPR, RAB10, RAB11B, RAB11FIP5, RAB14, RAB17, RAB18, RAB1A, RAB1B, RAB21, RAB27B, RAB2A, RAB35, RAB3A, RAB3C, RAB4A, RAB5A, RAB5B, RAB5C, RAB6A, RAB6B, RAB6D, RAB7A, RAB8A, RABL6, RAC1, RACK1, RALA, RALB, RALY, RAN, RAP1A, RAP1B, RAP1GAP, RAP2A, RAP2B, RBBP4, RBBP6, RBM12B, RBM14, RBM15, RBM25, RBM39, RBMX, RBMX2, RBMXL1, RHOA, RHOT1, RIMS1, RIMS2, RMP64, RNASE7, RNH1, RNPS1, RPF2, RPH3A, RPL10, RPL10A, RPL11, RPL12, RPL13, RPL13A, RPL14, RPL15, RPL17, RPL18, RPL18A, RPL19, RPL21, RPL22, RPL23, RPL23A, RPL24, RPL26, RPL27, RPL27A, RPL28, RPL29, RPL3, RPL31, RPL32, RPL34, RPL35, RPL35A, RPL36, RPL36AL, RPL37, RPL38, RPL39, RPL4, RPL5, RPL6, RPL7, RPL7A, RPL8, RPL9, RPN1, RPS11, RPS13, RPS14, RPS15, RPS15A, RPS16, RPS2, RPS20, RPS21, RPS23, RPS24, RPS25, RPS26, RPS3, RPS3A, RPS4X, RPS6, RPS7, RPS8, RPS9, RRAS, RRBP1, RRS1, RSRC1, RSRC2, RTCB, RTN1, RTN3, RTN4, RUFY3, S100A1, S100A14, S100A16, S100A7, S100A8, S100A9, S100B, SACM1L, SAFB, SAFB2, SAMM50, SAP18, SARS1, SARS2, SART1, SBSN, SCAF1, SCAF8, SCAMP5, SCN2B, SCRN1, SDHA, SDR39U1, SEC23B, SELENBP1, SEPTIN11, SEPTIN2, SEPTIN3, SEPTIN4, SEPTIN5, SEPTIN6, SEPTIN7, SEPTIN8, SEPTIN9, SERPINA3, SERPINB12, SERPINB3, SF3A1, SF3A2, SF3B1, SF3B2, SFPQ, SGIP1, SH3PXD2B, SHANK3, SIRPA, SIRT2, SIRT5, SLC12A5, SLC17A7, SLC1A2, SLC1A3, SLC1A4, SLC25A10, SLC25A11, SLC25A12, SLC25A22, SLC25A3, SLC25A4, SLC25A5, SLC25A6, SLC2A1, SLC2A14, SLC30A3, SLC44A1, SLC4A10, SLC4A4, SLC6A1, SLC6A17, SLC8A1, SLC8A2, SLC9A6, SLTM, SMG6, SNAP25, SNIP1, SNRNP27, SNRNP70, SNRPB, SNRPD1, SNRPD2, SNRPD3, SNTA1, SNX3, SOD1, SOD2, SON, SORBS1, SORBS2, SPRR1A, SPRR2E, SPTAN1, SPTBN1, SREK1, SRP14, SRP72, SRRM1, SRRM2, SRRT, SRSF1, SRSF10, SRSF11, SRSF12, SRSF2, SRSF3, SRSF4, SRSF5, SRSF6, SRSF7, SRSF8, SRSF9, SSBP1, STRAP, STX1A, STX1B, STXBP1, STXBP5, SUB1, SUCLA2, SUCLG1, SURF4, SV2A, SV2B, SYN1, SYN2, SYN3, SYNCRIP, SYNGAP1, SYNGR1, SYNGR3, SYNJ1, SYNPO, SYP, SYT1, SYT7, TADA2B, TAF15, TALDO1, TAOK1, TAOK2, TARDBP, TBC1D10B, TBCB, TCAIM, TCOF1, TCP1, TECR, TF, TGM1, TGM2, TGM3, THRAP3, THY1, TIMM50, TINAGL1, TJP1, TJP2, TKT, TMED10, TMEM33, TNIK, TNR, TNS3, TOLLIP, TOM1, TOM1L2, TOP1, TOP2A, TPI1, TPM3, TPP1, TPPP, TPRG1L, TRA2A, TRA2B, TRAPPC2L, TRIM2, TRIM28, TSPAN7, TUBA1A, TUBA4A, TUBA8, TUBAL3, TUBB, TUBB2A, TUBB3, TUBB4A, TUBB4B, TUBB6, TUFM, TUSC2, TWF2, TXN, U2AF1, U2AF2, U2SURP, UBA1, UBA2, UBB, UBE2D3, UBE2Q2, UBE2V1, UCHL1, UGP2, UHRF2, UQCR10, UQCRC1, UQCRC2, UQCRFS1, UQCRQ, URB2, USP19, USP5, UTRN, VAMP2, VAPA, VCAN, VCP, VDAC1, VDAC2, VDAC3, VIM, VPS13C, VPS16, VPS26A, VPS26B, VPS29, VSNL1, WARS1, WASHC4, WDR1, WDR13, WDR37, WDR91, WNK1, XPNPEP3, XRCC5, XRCC6, YARS2, YBX1, YES1, YKT6, YTHDC1, YWHAB, YWHAE, YWHAG, YWHAH, YWHAZ, ZC3H13, ZC3H4, ZFYVE21, ZNF138, ZNF326, ZNF512, ZRANB2

Column: 41467_2026_78418_MOESM4_ESM.xlsx-Sheet1_raw-Brief_ID; 41467_2026_78418_MOESM4_ESM.xlsx-Sheet1_raw-Genes
Genes (1268): A2M, ABAT, ABCB1, ABCF1, ABHD10, ABLIM1, ABLIM3, ACAA2, ACACA, ACAT1, ACIN1, ACLY, ACO2, ACOT13, ACOT7, ACOT9, ACP1, ACTB, ACTBL2, ACTC1, ACTG1, ACTG2, ACTN1, ACTR1A, ACTR1B, ACTR2, ACTR3, ACYP2, ADAM23, ADAP1, ADD1, ADD2, ADD3, ADH5, AFDN, AGAP2, AGRN, AHCY, AHCYL1, AHNAK, AHSA1, AK1, AKR1B1, AKR1C1, ALAD, ALB, ALDH1A1, ALDH2, ALDH4A1, ALDH5A1, ALDH6A1, ALDH7A1, ALDH9A1, ALDOA, ALDOC, ALOX12B, ALOX15B, ALYREF, ANK2, ANK3, ANKS1B, ANLN, ANXA1, ANXA2, AP1B1, AP1M1, AP2A1, AP2A2, AP2B1, AP2M1, AP2S1, AP3D1, APCS, APOA1, APOD, APOE, APP, AQP1, AQP4, ARAP1, ARF3, ARF4, ARF6, ARG1, ARGLU1, ARHGAP32, ARHGDIA, ARHGDIB, ARHGEF2, ARHGEF6, ARL6IP4, ARL6IP5, ARL8B, ARPC1A, ARPC2, ARPC3, ARPC4, ARRB1, ASAH1, ASRGL1, ASS1, ATIC, ATL1, ATP1A1, ATP1A2, ATP1A3, ATP1B1, ATP1B2, ATP2A2, ATP2B1, ATP2B2, ATP2B4, ATP5F1A, ATP5F1B, ATP5F1C, ATP5F1E, ATP5MC3, ATP5ME, ATP5MF, ATP5MG, ATP5MK, ATP5PO, ATP6AP1, ATP6V0A1, ATP6V0C, ATP6V0D1, ATP6V1A, ATP6V1B2, ATP6V1C1, ATP6V1G2, ATP8A1, AURKAIP1, AZGP1, B2M, BAG3, BANF1, BASP1, BCAN, BCAP31, BCLAF1, BDH2, BLMH, BLVRA, BPIFA2, BPIFB1, BPIFB2, BRIX1, BRWD1, BSG, BSN, BTF3, BUD13, C1QB, C1QBP, C1QTNF5, C2CD4C, C3, C4A, C4B, CA1, CA2, CA4, CACNA1A, CACNA1B, CACYBP, CADM2, CADM3, CADM4, CADPS, CALML5, CAMK2A, CAMK2B, CAMK2D, CAMK2G, CAMKV, CANX, CAP1, CAP2, CAPN1, CAPNS2, CAPZA1, CAPZA2, CAPZB, CASP14, CAT, CBR1, CCAR1, CCDC177, CCDC92B, CCNL1, CCT3, CCT5, CCT6A, CD47, CD81, CD9, CDC42, CDK1, CDK18, CDS2, CDSN, CENPV, CFL1, CFL2, CGNL1, CHD4, CHDH, CHERP, CHORDC1, CHTOP, CISD1, CKB, CKMT1A, CLDN11, CLIP2, CLTA, CLTC, CLU, CMAS, CMPK1, CNDP2, CNP, CNRIP1, CNTN1, CNTNAP1, COL1A1, COL25A1, COL4A1, COL4A2, COL4A3, CORO1A, CORO2B, COTL1, COX4I1, COX5B, COX6C, COX7A2, COXFA4, CP, CPA4, CPNE3, CPNE6, CPQ, CPSF6, CRACDL, CRAT, CREG1, CRIP2, CRMP1, CRP, CRTAC1, CRYAB, CRYL1, CRYM, CRYZ, CS, CSNK1A1, CSNK1E, CSNK2A1, CSRP1, CST3, CSTA, CSTB, CTNNA1, CTNNB1, CTPS1, CTSB, CTSD, CTSZ, CUL3, CYB5R1, CYB5R3, CYC1, CYCS, CYFIP2, DARS1, DCD, DCLK1, DCLK2, DCTN1, DCTN5, DCXR, DDAH1, DDB1, DDX1, DDX17, DDX18, DDX21, DDX23, DDX27, DDX39B, DDX3X, DDX46, DDX5, DECR1, DEFA1, DEK, DGLUCY, DHX9, DIRAS1, DIRAS2, DKC1, DLAT, DLD, DLG4, DLGAP1, DLGAP2, DLGAP3, DLST, DMBT1, DMKN, DNAJA1, DNAJA2, DNAJA3, DNAJB2, DNAJB6, DNAJC11, DNAJC6, DNAJC9, DNM1, DNM3, DPP10, DPP6, DPYSL2, DPYSL3, DPYSL4, DPYSL5, DSC1, DSC3, DSG1, DSP, DSTN, DYNC1H1, DYNC1I1, DYNLRB1, ECHS1, EDC3, EEF1A1, EEF1A2, EEF1G, EEF2, EIF1AY, EIF4A2, EIF5B, ELANE, ELOC, ENDOD1, ENO1, ENO2, ENPP6, EPB41L1, EPB41L2, EPB41L3, EPDR1, EPHX1, ERC2, ERH, ESD, ESYT1, ESYT2, ETFA, ETFDH, EVI5L, EWSR1, EZR, FABP5, FAHD1, FAM133B, FAM199X, FAM237A, FARP1, FARSA, FASN, FAT3, FAU, FBL, FBLL1, FBN1, FBXO2, FGA, FGB, FGG, FH, FHL1, FLG, FLG2, FLNA, FLNC, FLOT1, FLOT2, FMNL2, FMR1, FN3K, FN3KRP, FOCAD, FSCN1, FTH1, FTL, FTSJ3, FUS, FXR1, FXR2, GABARAPL2, GABRA1, GABRB2, GABRG2, GANAB, GAP43, GAPDH, GAR1, GARS1, GDA, GDAP1, GDI1, GDI2, GFAP, GGCT, GJA1, GLIPR2, GLO1, GLRX, GLS, GLUD1, GLUL, GM2A, GNAI1, GNAI2, GNAO1, GNAQ, GNAZ, GNB1, GNB2, GNB4, GNL1, GNL3, GOT1, GOT2, GPI, GPM6A, GPM6B, GPNMB, GPR37L1, GPT, GSDMA, GSN, GSR, GSS, GSTM3, GSTP1, GTF2IRD2, GTPBP4, H1-0, H1-10, H1-2, H1-3, H1-4, H1-5, H2AC18, H2AC4, H2AX, H2BC17, H2BC5, H3-3A, H3-7, H3C1, H4C1, HACD3, HADH, HADHA, HADHB, HAGH, HAL, HAPLN1, HAPLN2, HBA1, HBB, HDAC11, HDGFL3, HEPACAM, HIGD1A, HINT1, HK1, HLCS, HMGN3, HNRNPA0, HNRNPA1, HNRNPA2B1, HNRNPA3, HNRNPAB, HNRNPC, HNRNPD, HNRNPDL, HNRNPF, HNRNPH1, HNRNPH2, HNRNPH3, HNRNPK, HNRNPL, HNRNPR, HNRNPU, HNRNPUL1, HNRNPUL2, HP, HP1BP3, HPRT1, HPX, HRNR, HSD17B10, HSD17B4, HSP90AA1, HSP90AB1, HSPA12A, HSPA1B, HSPA2, HSPA4, HSPA5, HSPA8, HSPA9, HSPB1, HSPB8, HSPD1, HSPG2, HSPH1, HTATSF1, HTN1, HTRA1, HYOU1, IARS2, IDE, IDH2, IDH3B, IDH3G, IFI16, IFIT1, IGLL5, IGSF8, ILF3, IMMT, IMPA1, INA, INPP1, INPP4A, IQSEC1, IQSEC2, JAKMIP2, JAKMIP3, JCAD, JCHAIN, JUP, KBTBD11, KCNAB2, KCTD12, KCTD16, KCTD8, KHDRBS1, KHSRP, KIF21A, KIF7, KNG1, KPLCE, KPNA5, KPRP, KRAS, KRI1, KRT1, KRT10, KRT13, KRT14, KRT16, KRT17, KRT19, KRT2, KRT26, KRT27, KRT28, KRT31, KRT5, KRT6A, KRT6B, KRT7, KRT71, KRT72, KRT73, KRT75, KRT77, KRT78, KRT79, KRT80, KRT85, KRT86, KRT9, LAMB2, LAMC1, LAMP1, LAMP2, LANCL1, LARP7, LASP1, LCN1, LCN2, LDHA, LDHB, LGALS1, LGALS3, LGALS7, LGALSL, LGI1, LGI3, LHPP, LMNA, LMNB2, LONP1, LORICRIN, LRPPRC, LSM14A, LTF, LUC7L, LUC7L2, LUC7L3, LYAR, LYZ, MACF1, MACROH2A1, MACROH2A2, MAG, MAL2, MAOB, MAP1A, MAP1B, MAP1LC3B2, MAP2, MAP2K1, MAP7D1, MAPRE2, MAPT, MARCKS, MAST3, MAT2A, MATR3, MBD1, MBLAC2, MBP, MCCC1, MDH1, MDH2, MDK, ME1, ME3, MECP2, MEGF8, MGST1, MGST3, MICAL3, MIF, MLC1, MLF2, MOBP, MOG, MPO, MPP2, MRAS, MRPL15, MRPL45, MRPS5, MSN, MT-ATP6, MT-CO1, MT-CO2, MT-ND2, MT-ND5, MTCH1, MTCH2, MTDH, MTHFD1, MTURN, MUC5B, MUC7, MUCL1, MYADM, MYDGF, MYEF2, MYH10, MYH7B, MYH9, MYO18A, MYO5A, MYO6, NACA, NADK2, NAMPT, NAP1L1, NARS1, NCAM1, NCAM2, NCAN, NCCRP1, NCKAP1, NDP, NDRG1, NDRG2, NDUFA10, NDUFA11, NDUFA12, NDUFA13, NDUFA3, NDUFA9, NDUFB10, NDUFB3, NDUFS1, NDUFS2, NDUFS4, NDUFS6, NDUFS7, NDUFV1, NECAP1, NEFH, NEFL, NEFM, NFASC, NGLY1, NHLRC2, NIPSNAP1, NIPSNAP3A, NIPSNAP3B, NKTR, NME1, NME3, NNT, NOLC1, NONO, NOP2, NOP58, NPC2, NPEPPS, NPM1, NPTN, NPTX1, NQO1, NRCAM, NRGN, NRXN1, NRXN3, NSF, NTN1, NUCLEOLIN, NUMA1, NUTF2, OCLN, OGDH, OGDHL, OLA1, OPCML, ORM1, OTUB1, OXCT1, PA2G4, PABPC1, PABPC4, PACS1, PADI2, PAFAH1B1, PAK5, PARK7, PARP1, PC, PCBP1, PCBP2, PCCA, PCCB, PCLO, PCMT1, PCYT2, PDE1A, PDHA1, PDHB, PDXK, PDXP, PDZD11, PEBP1, PEPD, PFKL, PFKM, PFKP, PFN1, PFN2, PGAM1, PGK1, PGM2, PHACTR1, PHB1, PHB2, PHIP, PHYHIP, PHYHIPL, PIGR, PIK3R1, PIP, PIP4K2A, PITHD1, PKM, PKP1, PKP4, PLCB1, PLCB4, PLCD1, PLD3, PLEC, PLEKHA7, PLEKHB1, PLLP, PLP1, PLPP3, PNMA8B, PNN, PNP, PNPO, POF1B, POLR2A, PON2, PPA1, PPIA, PPIB, PPIG, PPME1, PPP1CB, PPP1R7, PPP2CB, PPP2R2A, PPP3CA, PRDX1, PRDX2, PRDX3, PRDX5, PRDX6, PRICKLE2, PRKACA, PRKACB, PRKAR2B, PRKCA, PRKCB, PRKCG, PRKCH, PRMT8, PRNP, PRP4K, PRPF19, PRPF38A, PRPF38B, PRPF40A, PRPF40B, PRR4, PRSS1, PRSS3, PRTN3, PRXL2A, PSAP, PSAT1, PSD3, PSIP1, PSMA1, PSMA2, PSMA4, PSMA5, PSMA6, PSMA7, PSMB1, PSMB3, PSMB4, PSMB5, PSMB6, PSMC1, PTBP1, PTGDS, PTGES3, PTGR1, PTGR2, PTN, PTPRZ1, PUF60, PURA, PYGB, PYGM, QDPR, RAB10, RAB11B, RAB11FIP5, RAB12, RAB14, RAB18, RAB1A, RAB1B, RAB21, RAB27B, RAB2A, RAB35, RAB3A, RAB3C, RAB4B, RAB5A, RAB5B, RAB5C, RAB6A, RAB6B, RAB6D, RAB7A, RAB8B, RABL6, RAC1, RACK1, RALA, RALB, RALY, RAN, RAP1A, RAP1B, RAP2A, RAP2B, RAPGEF2, RBBP4, RBFOX1, RBM12B, RBM14, RBM15, RBM25, RBM39, RBMX, RBMX2, RBMXL1, RDX, RGN, RHOA, RHOB, RIMBP2, RIMS1, RIMS2, RNASE7, RNH1, RNPS1, RPF2, RPH3A, RPL10, RPL11, RPL12, RPL13, RPL13A, RPL14, RPL15, RPL17, RPL18, RPL18A, RPL19, RPL21, RPL22, RPL23, RPL23A, RPL24, RPL26, RPL27, RPL27A, RPL28, RPL29, RPL3, RPL31, RPL32, RPL34, RPL35, RPL35A, RPL36, RPL36A, RPL36AL, RPL37A, RPL38, RPL39, RPL4, RPL5, RPL6, RPL7, RPL7A, RPL8, RPL9, RPN1, RPS11, RPS13, RPS14, RPS15, RPS15A, RPS16, RPS2, RPS20, RPS23, RPS24, RPS25, RPS26, RPS3, RPS3A, RPS4X, RPS6, RPS7, RPS8, RPS9, RRAS, RRBP1, RRS1, RSF1, RSL1D1, RSPO2, RSRC2, RTCB, RTN3, S100A1, S100A14, S100A16, S100A6, S100A7, S100A8, S100A9, S100B, SACM1L, SAFB, SAFB2, SAMHD1, SAMM50, SAP18, SARS1, SARS2, SCAF1, SCAF4, SCAMP5, SCCPDH, SCGB1D2, SCGB2A2, SCRN1, SDHA, SDR39U1, SELENBP1, SEPTIN10, SEPTIN11, SEPTIN2, SEPTIN3, SEPTIN4, SEPTIN5, SEPTIN6, SEPTIN7, SEPTIN8, SEPTIN9, SERPINA1, SERPINA3, SERPINB12, SERPINB3, SERPINB6, SETX, SF3A2, SF3B4, SFN, SFPQ, SH3PXD2B, SHANK3, SIRPA, SIRT2, SLC12A5, SLC17A7, SLC1A2, SLC1A3, SLC1A4, SLC25A11, SLC25A12, SLC25A22, SLC25A3, SLC25A4, SLC25A5, SLC25A6, SLC2A1, SLC2A14, SLC44A1, SLC4A10, SLC4A4, SLC6A1, SLC8A2, SLK, SLPI, SLTM, SMG6, SMR3B, SNAP25, SNIP1, SNRNP70, SNRPA, SNRPB, SNRPD1, SNRPD2, SNRPD3, SNTA1, SNX27, SNX3, SOD1, SOD2, SOD3, SON, SORBS1, SORBS2, SORD, SPOCK2, SPRR1B, SPRR2E, SPTAN1, SPTBN1, SPTBN4, SQSTM1, SRC, SREK1, SRP14, SRP72, SRP9, SRRM1, SRRM2, SRSF1, SRSF10, SRSF11, SRSF12, SRSF2, SRSF3, SRSF4, SRSF5, SRSF6, SRSF7, SRSF9, SSBP1, SSRP1, STATH, STT3B, STX1B, STXBP1, SUB1, SUCLA2, SUCLG1, SURF4, SV2A, SV2B, SYN1, SYN2, SYN3, SYNCRIP, SYNGAP1, SYNGR1, SYNGR3, SYNJ1, SYNPO, SYP, SYT1, SYT2, SYT7, TAF15, TALDO1, TAOK1, TAOK2, TAOK3, TATDN1, TBC1D10B, TBCB, TCN1, TCOF1, TCP1, TECR, TF, TGFBI, TGM1, TGM2, TGM3, THRAP3, THY1, TINAGL1, TJP1, TJP2, TKT, TMED10, TMT1A, TNC, TNIK, TNR, TNS3, TOLLIP, TOM1, TOM1L2, TOP1, TPI1, TPM3, TPP1, TPPP, TPRG1L, TRA2A, TRA2B, TRIM2, TSPYL2, TTR, TUBA1A, TUBA4A, TUBA8, TUBAL3, TUBB, TUBB2A, TUBB3, TUBB4A, TUBB4B, TUBB6, TUBB8, TUFM, TUSC2, TWF2, TXN, TYW3, U2AF1, U2AF2, U2SURP, UBA1, UBA5, UBB, UBE2N, UBE2V1, UCHL1, UFC1, UGP2, UPF1, UPF3B, UQCR10, UQCRC1, UQCRC2, UQCRFS1, USP14, USP5, VAPA, VCAN, VCP, VDAC1, VDAC2, VDAC3, VIM, VNN1, VPS13C, VPS26A, VPS26B, VPS29, VSNL1, VTN, WARS1, WDR1, WDR13, WDR37, WDR44, WNK1, XPC, XPNPEP3, XRCC6, YBX1, YKT6, YTHDC1, YWHAB, YWHAE, YWHAG, YWHAH, YWHAZ, ZC2HC1A, ZC3H13, ZFYVE21, ZG16B, ZNF22, ZNF365, ZNF512, ZRANB2
